Paper: PMC9400735
Gene lists read by software from the paper's tables and supplementary files (Rummagene). Names were converted to human gene symbols, whatever the organism studied; row order is not kept.

Column: etat-01-100228.nxml--Unnamed_1
Caption: 1 (HMGB1) protein, angiogenic factors, syndecan-1 (CD138), whereas proteomics represents a promising new approach (**Table 1**)  Overview on proteins as biomarkers in liquid biopsy for MPMSMRPOPNSMRP + OPNFBLN3HMGB1VEGFCD138
Genes (5): HMGB1, SPP1, SDC1, EFEMP1, VEGFA
